Paper: PMC8053499
Gene lists read by software from the paper's tables and supplementary files (Rummagene). Names were converted to human gene symbols, whatever the organism studied; row order is not kept.

Column: ott-14-2579.nxml--Id
Caption: survival of EC patients. Finally, 29 transcription factors were obtained for further study (P<0.01) (**Table 1**)  Univariate Cox Regression Analysis Identifying Prognostic Differentially Expressed Transcription FactorsDMBX1MSX1NR2F1RFX4HOXB9HIC1CBX2ONECUT2E2F1DLX4OTX1DLX1DACH2INSM1OVOL1BNC2FOXE1SPDEFPDX1SIX1ZNF695DLX3POU3F2NR3C1FOXP3OLIG1CENPADLX2GBX2
Genes (29): FOXE1, OLIG1, E2F1, HIC1, GBX2, DLX4, HOXB9, OVOL1, SPDEF, PDX1, NR3C1, OTX1, FOXP3, ONECUT2, SIX1, BNC2, DMBX1, ZNF695, MSX1, DLX3, DLX2, CBX2, RFX4, POU3F2, CENPA, DLX1, NR2F1, INSM1, DACH2
